Paper: PMC8390434
Source: Rummagene, which extracts columns of genes from supplementary tables. Genes are given as human symbols even where the study used another organism, and not in the table's order.

Column: BIES-43-2100087.nxml--Marker
Caption: pathogens. Thus, the complement system participates in both arms of the immune system. Table **1**  List of potential relevant markers for immune responseBY55CCR2CCR5CCR6CD7CD8A, CD8B1GNLYHLA‐A, ‐C, ‐E, ‐GIFNB1IFNGINFAR1IFNGR2IL‐12AIL‐12BITGB1KIR2DL4KLRC3LGALS3BPLILRB4MICBPRFlTCRA, TCRBTNFRSF6
Genes (16): KLRC3, KIR2DL4, CCR5, GNLY, LILRB4, ITGB1, IFNB1, LGALS3BP, FAS, CCR6, IFNGR2, IFNG, CD7, MICB, CD160, CCR2
